Paper: PMC11302075
Source: Rummagene, which extracts columns of genes from supplementary tables. Genes are given as human symbols even where the study used another organism, and not in the table's order.

Column: 12967_2024_5509_MOESM1_ESM.docx-1-Gene
Genes (10): STAT3 SOX9 TP53 EGFR CTNNB1 PRKDC KRAS EPHA7 NFE2L2 ATM

Column: 12967_2024_5509_MOESM1_ESM.docx-2-Gene
Genes (10): KEAP1 PTPRD RBM10 TP53 ATM KRAS STK11 FAT1 EPHA3 SMARCA4
